Paper: PMC11708431
Gene lists read by software from the paper's tables and supplementary files (Rummagene). Names were converted to human gene symbols, whatever the organism studied; row order is not kept.

Column: mmc3.pdf-3-Unnamed_0
Genes (28): MASP1, CKB, RCAN1, GPATCH4, TUBB2B, TNFRSF12A, PRSS23, GADD45G, TAGLN, KRT18, TIMP1, NPPB, SYPL2, BOK, CSRP3, TPM2, TUBA4A, CYSTM1, MLLT11, CASQ1, NME1, TUBB6, ACTN1, ACAT2, TUBB2A, PEA15, PTPRN, CNN1

Column: mmc3.pdf-4-ENO3
Genes (16): CES1, EGR3, DLG2, HMGB2, RAD51AP1, GPCPD1, SDK1, TTYH2, SKA3, EGR1, PLCG2, ADAM22, ZNF519, HELLS, POLQ, MKI67

Column: mmc3.pdf-6-Unnamed_0
Genes (33): DLG2, EGR3, NME1, ACTA1, CFAP70, PDYN, SYNGR3, NPPB, KRT18, MASP1, KRT8, PLA2G3, GBE1, PLCG2, PEA15, UNC80, MXD3, CRIP1, EGR1, CREB3L1, ENO1, ACAT2, TUBB6, TUBB2A, MGST1, TAGLN, TUBB2B, ACTC1, GADD45G, GABRP, RPL22L1, NES, FGFBP3

Column: mmc3.pdf-7-TNFRSF12A
Genes (11): TTYH2, RAD51AP1, ACTN1, NOP16, TUBA4A, RCAN1, ADAM22, HELLS, PRSS23, CDKN2C, SLC16A9
